Gene lists read by software from the paper's tables and supplementary files (Rummagene). Names were converted to human gene symbols, whatever the organism studied; row order is not kept.

Genes (619): SRY, RET, FCGR1A, IL7R, MPL, RPS2, AMER1, RIT1, PDGFRA, BCL2L11, CUL4B, PTPN11, ITK, BCORL1, TENT5C, ATP5F1B, PARP3, WNK1, ELOC, FANCC, ABCB1, ERBB2, DDB2, ATR, IKBKE, RPA4, FGF7, FLT1, CHEK2, TRAF3, FCGR3A, CDKN1A, KIT, UGT1A1, TRAF7, ETV1, KLHL6, ARAF, BMPR1A, CDH12, MET, CTNNA1, NRP2, MNDA, RAC1, FGF4, GBA1, EWSR1, AKT1, QKI, SOCS1, MEF2A, CUX1, ATM, AZGP1, MED23, PTEN, SNX25, ARID2, RICTOR, NIBAN2, USP1, ACVR2A, APC, LIFR, FLT3, BCL2L2, UMPS, RNF43, FGF23, GNAQ, SOX10, MEN1, KDM6A, SMARCB1, VEZF1, PIK3CA, ERCC2, ALK, MAP3K15, GPC3, REV3L, DIAPH1, ALPK2, MCL1, FAS, WAC, CEP76, B4GALT3, EME2, DDX5, DIS3, CRKL, ABCB11, WRN, ECSCR, NPM1, FAT3, BRIP1, BAK1, ABL2, AXIN2, MAP2K2, DCAF6, ARID1B, DDR2, RECQL4, LRRK2, H4C5, PTPRD, TP53, NRAS, HIF1A, SIN3A, PRDM1, CRLF2, FANCA, RPL5, WHR1, MSH2, CBLB, NTRK1, CYP1B1, GATA3, TSC1, FANCG, KDM5A, AURKB, POU2AF1, HMBS, TSHZ2, POLE, GID4, SLX4, TRRAP, GAB2, CENPL, AXL, CYP2D6, EIF4A2, MYD88, TSHZ3, EMSY, MUTYH, TENT4B, IDH1, GNB1, NF2, NBN, BARD1, SIRT4, KLF4, PIK3R2, NTRK2, SETDB1, HLA-B, POLK, PRPF40B, TERT, AR, PDK1, FZD1, RMI1, MAP2K4, NF1, MYLK, HGF, PIK3C3, ETV5, NOTCH3, COMT, RXRA, INPPL1, RAD51B, RAD51D, RPL22, ZRSR2, MC1R, SOD2, HLA-G, MAP4K3, ASXL3, XRCC3, STX2, PML, KDR, TNFAIP3, REL, CASP8, RUNX3, MYCL, U2AF1, TSHR, ADGRA2, PTPRC, NOTCH4, TMPRSS2, FGF10, GSTP1, TGFBR1, FGF12, CHD8, TMEM127, MTAP, DOCK8, KAT6A, GUCY1A2, IRF4, TYMS, CDKN2C, CBLC, SF3B1, CHD4, SOX9, RPA1, FGF3, FGF19, SIRPA, PARP4, CD79B, AKT3, PRKDC, FOXA2, SPRY4, PRSS8, BCR, GNAS, FH, ITPA, FANCL, CTNNB1, DKC1, FANCF, DNER, IDH2, SGK1, MORC4, GRIN2A, MAP2K1, WDR48, EPHA5, GNA13, MITF, BTK, KMT2A, HFE, PDAP1, JUN, WAS, SZRD1, RHBDF2, MAP4K1, CCN6, IRS2, RALY, INHBA, FLCN, GATA2, PCBP1, TOP3A, JAK1, RPTOR, CHEK1, SLC19A1, HES1, FGFR2, PAX5, ESR1, ABCC4, EPHB2, ELANE, CAP2, SERPINA1, SMAD2, EP300, SDHD, RB1, MYCN, XRCC2, CTCF, HSP90AB1, ETV6, H1-4, PAK3, JAK3, RAD51, CDH18, PDGFRB, CDC73, PDSS2, EIF6, SLCO1B3, UROD, USP9X, NSD1, CARD11, NTRK3, CD1D, RAD52, SRSF2, MAP3K13, PMS2, ERG, SMARCD1, TELO2, CHUK, ESR2, SOX2, ERCC1, RAF1, HRAS, TLR4, LRP2, SUZ12, RHEB, MAN1B1, MAPK1, WASF3, CERS2, PPM1D, SOX17, EGFR, DAXX, TET2, TPMT, POLD1, SH2B3, RUNX1T1, ARHGAP35, RASA1, CDH1, IGF2, EPHA3, STK38, KMT2D, ITGAV, TBX3, BUB1B, CSF1R, CNKSR1, TPX2, EZH1, MYC, PPP6C, SDHB, TBL1XR1, BRCA1, FGFR3, SF1, RARA, BACH1, VHL, CCNE1, STAT3, NOTCH1, MBD1, H2BC5, ZFHX3, FOXQ1, CYP3A4, AURKA, ASXL1, MGA, SOS1, MDM2, CYLD, ZNF703, FOXL2, BCL6, PARP1, MTHFR, GRM3, FUBP1, RMI2, SMC1A, EPHB1, TSC2, ZRANB3, ODAM, TIPARP, SDHA, RAD50, H3-3A, TP53BP1, PTCH1, FANCD2, TAF1, NEIL1, EXT1, BCOR, ARID1A, RAD54L, ACO1, KEAP1, KMT2B, SLC22A2, EXT2, MECOM, FGFBP1, FANCM, PBRM1, CDK4, AKT2, CYP17A1, DDX11, EZH2, NTN4, OTUD7A, MTOR, CCND2, DDR1, PLCG2, PPP2R1A, B2M, PHF6, SPOP, FOXA1, CNBD1, CDKN1B, CDKN2B, GPS2, ACVR2B, CDK8, MYB, PORCN, CD70, DPYD, SMAD4, HDAC4, STAG2, KRAS, BRAF, NFE2L2, DNMT1, BRCA2, MAP3K1, CD79A, XPA, KMT2C, WT1, XPC, EZR, SH2D1A, CCND3, BRWD3, DOT1L, RPS15, SRC, RHOA, IKZF1, ETV4, EPPK1, HAUS3, TYR, CYP2C8, HLA-A, BTG1, MEF2B, NBPF1, DDX3X, FGF6, RBMX, PARP2, PRLR, MLH1, GNA11, CYP2C19, CDKN2A, SPEN, BLM, ERBB3, SERPINB13, H3C2, PRKAR1A, SULT1A1, SMARCA4, SYK, CEBPA, RPA2, MAX, HNF1A, CDC27, BCLAF1, TGFBR2, SETD2, FLT4, SUFU, FAT1, SLC25A13, TRIM37, DLC1, SMAD3, STAT4, SDHC, FANCI, BABAM2, RUNX1, CREBBP, BAP1, SDHAF2, JAK2, EGR3, ROS1, CRBN, ERCC3, TFG, EXO1, PAK5, TIMM17A, CBFB, KIF5B, NFKBIA, FGF14, CYP3A5, MED12, MRE11, RAB40A, PIK3CG, ABCG2, STK11, AJUBA, POLI, NOTCH2, MSH6, SBDS, U2AF2, DICER1, FANCE, INHA, EPHB6, POLQ, MDM4, MXRA5, TLK2, ERCC4, TBC1D12, FGFR4, SMO, TOP3B, TCF7L2, BCL2, GJB2, FBXW7, ACVR1B, EML4, VANGL2, ASXL2, ZNF217, PHOX2B, FAH, LRP1B, ATRX, ERCC5, ELF3, PIK3C2G, PNRC1, ERBB4, RBM10, ATRIP, TOP1, H3-5, ING1, ALKBH6, CUL4A, RPS14, DNMT3A, XPO1, SMARCE1, NKX2-1, GATA1, GSK3B, NCOR1, ABL1, DIS3L2, PALB2, DIDO1, ARL11, APOL2, CCND1, FCGR2A, COL7A1, APCDD1, RAD51C, POLH, FANCB, TNF, IPO7, NAV3, SMC3, LMO1, FGFR1, KDM5C, ABCC2, PDCD2L, NUP93, CBL, H1-2, IGF1, ALOX12B, EIF2S2, ARID5B, EPHA2, PRSS1, IGF1R, NQO1, EME1, MAPK8IP1, CDK12, CIC, RAD21, POU2F2, AXIN1, PIK3R1, SETBP1, ADNP, PCDH10, TNFRSF14, CDK6, ARFRP1
Column: NIHMS958979-supplement-2.xlsx-Cancer_Gene-Gene
Caption: MiSplice processing revealed 2,056 mutations (**Table S1**)

Genes (1310): SLC33A1, SMARCE1, AKIRIN2, DCTN1, TGM2, LMF2, CEP70, EXOC7, FOXP1, OBSL1, TRIM2, NARS1, THG1L, AP2M1, IMMT, CFAP68, PROSER1, PTPN4, LOX, TP53, NDUFA6, SMG7, IDS, SIK3, FLNA, NT5C, SCCPDH, ATG4B, CTDSP2, SHLD2, MIER1, KDM2A, KATNBL1, MAGED1, RGS12, ANAPC2, BBS9, PSME1, TMEM106C, PPP4R3B, ARHGEF10, MORC2, MAPK8, HERC6, FAR2, CTNND1, PNPLA6, ZCCHC14, MOCS2, ATRX, NLRX1, UBAP2L, KLHL27, RAB38, TRPM7, HNRNPL, FHOD3, CDC42BPG, KAZN, KMT2B, UBA2, GYS1, GPAT4, PARP6, THOC5, ALDH18A1, DRAM2, SLC6A13, CTNNB1, HERC1, LRIG1, TACC3, SBNO2, GGA3, TYMP, RIPOR1, PTK6, NBEAL2, BRPF1, AFDN, ANKRD22, WDFY1, ALG12, CDK5RAP2, LIN9, UNC13B, RNMT, QSOX1, MCCC1, DHX38, TRUB2, PYM1, CETN3, PTPRD, PNKD, MYH9, CDC42SE2, TUSC3, FRK, ATF7IP, DIP2C, HIPK1, U2SURP, CDH11, RINT1, MAK16, MIS18BP1, ERICH1, HSPA4, KAZALD1, ZNF558, CCDC14, EIF2B5, TPD52, CSNK1G1, FLNB, DDB2, GPATCH4, ZNF236, POLR3E, SAXO6, RTN3, NOP9, ABCA7, CCDC66, GLB1L2, GNAI1, CLCN2, KMT2C, RNF123, SH3BP1, ARHGEF1, NAGLU, ARF5, PHC3, GPC3, CSDE1, PITX2, HNRNPUL2, NAB2, EMC3, TTC3, ATG13, BRAT1, MICALL1, ARID1A, LMO7, TBC1D1, TASP1, MKS1, MLF2, SERPINB4, DICER1, MAP3K1, RNF44, ALDH9A1, ATG2A, LRRC59, PDCL3, HEATR1, STX17, BAZ2A, GABPB1, SPSB3, IPO4, CAPN12, PROM2, PNPT1, CASP8, GOSR1, EXOC1, GPBP1L1, SPG21, FAM120A, PDE9A, RNF25, G6PD, OTUD6B, MBP, RCOR2, GBA2, SLC35A1, NCKAP1, CTSO, SRSF11, PTTG1, CD2AP, NDRG2, COMMD7, DOT1L, GOLGA4, RUFY1, CACNG4, ARNT, CLPB, RRM2, FNBP4, DAB1, CAPN7, SRRM1, LAMA5, IFI27, RARS2, ANAPC1, TRIM63, TPX2, WDR43, BFAR, AKAP8L, ESF1, GLA, CHEK2, VPS35, HP1BP3, ATP13A3, CDK5, FHL1, PRKD1, PTGS2, CHID1, SLC2A4RG, PRRC2B, PLXNB3, UNK, HMOX2, PWP1, PANK3, CYP4X1, AHCYL2, ACAP3, CHSY1, COL4A1, DFFA, UGT2A1, TBK1, MRPL38, NCOR1, ACADM, SLC4A11, FDXR, RAB3GAP2, PIGQ, OPLAH, TONSL, SEC13, LMNTD2, CTNNAL1, GPBP1, STAG1, ROBO1, TTC27, THRAP3, SREBF2, RABIF, ARPC1B, DDX5, CAMTA2, DLD, PLXNB1, EVC, CHD8, MTREX, TOP6BL, GMPR2, NIBAN2, MRPL21, CBLL1, PPP2R1B, CHFR, FBXO38, TAMM41, MAF1, NDUFS1, DNAH14, DPP9, KANSL3, SCAF1, FARP1, POLR2K, ARAP1, MAP4, CBY1, MAST2, ACBD6, AGAP3, ALDOC, LAP3, API5, RDH11, POLQ, NPM1, PTP4A2, ARHGEF2, TCHP, ADAM28, LSM14B, SMOC1, AHI1, ACACB, ZCCHC17, ZNHIT6, BET1, MIF4GD, HERC4, HHIPL2, AURKAIP1, MED15, ACSM3, RRAS2, THOP1, NOTCH1, TRAF7, PFAS, NIPSNAP2, TIMM10B, DDHD2, CEP250, BLNK, TRIM24, CTR9, IFRD2, PCED1A, ASS1, EBNA1BP2, SH3KBP1, DST, TRMT1, ERLEC1, TMEM63B, SMURF2, COP1, ETV3, NLRP2, PYGB, TLE2, ACSL5, ATP7B, KHDC4, STAMBP, DOCK5, DYNC1LI2, RNF213, COL6A2, MCM3AP, WDFY3, CDK12, PPP6R2, PEAK1, SRRM2, MRPS5, TPD52L2, OGFOD2, HERC2, SLC16A6, TFDP2, NCOA6, PTEN, TBC1D8, UTRN, WASHC2C, PGF, MED23, PTPRJ, LAMB2, RAD17, TBX3, FAM50A, ASB1, ECD, BCAS3, IBTK, CD82, CREBBP, WDR59, FOXK2, PSAT1, DZIP3, UBE2F, PRXL2A, UBQLN4, TMEM38B, SMARCC2, YIPF2, RCC2, DUS3L, GEMIN8, TLCD3A, AKR1A1, NDUFA9, JAK2, FLVCR1, ABL1, KDM5C, PITPNM1, CDC6, C3, LENG8, DNAJC21, ABI1, PPAT, TMX3, PFKP, RAI14, TRAM1, EIPR1, RIF1, FCHSD1, LRP8, AGFG1, MKRN2, CTSF, ZFAND2B, EDC3, PTK2B, TRAM2, KDF1, MAP3K7, VPS28, HNRNPLL, GINM1, DALRD3, RAB18, PPM1A, POU2F1, LARP1, PARP10, CC2D1A, KREMEN1, PHLDB1, DCUN1D1, ABTB2, TRAPPC13, RAVER2, NR2C1, CNKSR1, PPARD, CHD3, KRIT1, NSMCE4A, CCM2, NPEPPS, KIAA0930, ANAPC5, PPP1R21, SMARCA4, BCKDK, PDLIM7, ZNF326, GPI, UFD1, UVRAG, FHL3, LTBP3, FGFR1, ABHD2, HSD17B4, FANCI, STK26, B4GALNT1, CHD1, VPS13A, GALM, TMEM63A, CD58, FASN, ZWINT, CUL7, ICAM3, NSUN5, EMP2, WASHC3, PHF14, NCKAP5L, SETD5, RPRD1B, PDCD10, MARK4, NF1, ORM1, NDUFAF5, PDGFRA, SRPK1, CSK, BAP1, CUL4B, LAS1L, GSE1, CENPE, FAF1, CDK5RAP1, LONP2, SATB1, MCOLN1, NAV2, MAOA, VAV2, HSP90B1, CCDC47, ZNF341, KTN1, PLA2G4F, CYLD, RIPK2, TRAF3, SESN3, PKNOX1, SEC24C, MAP2K4, MLEC, CAPN3, FCRLA, MYO1C, ITGA2, ATG12, ZZZ3, TUT1, VAC14, POLR2G, XYLT2, PKP2, PSRC1, EGR1, TCERG1, REG1A, DIS3L, LMCD1, LRRC41, PLK2, PARP1, DELE1, YIPF6, ARID2, TRMT2A, TRAPPC10, MBNL2, SETDB1, PALD1, ITGB1BP1, SMC5, CWC27, NUDC, ZSCAN21, UBE2S, TBC1D5, THRA, GORASP2, RCOR3, IKBKB, AMZ2, ISCA1, AVL9, ZNF276, TYK2, KIAA0319L, SPATA33, NAGS, NDST4, KDM5B, NPAS3, SPSB2, ZNF438, HDAC3, HIRA, IFT80, ASPSCR1, RNF8, POLD1, PIK3R1, ADIPOR2, HIPK2, CENPK, PTPN2, MRPL48, PDE4A, PRKAB1, SAAL1, ZCCHC9, DVL3, MCRS1, MYNN, PJA2, SEMA3C, ALG1, MKNK2, EXOC3, EDC4, TSEN54, ACY1, KRT20, EPHA2, SPOP, AHCTF1, TBC1D23, FBH1, LRPPRC, MSH3, KAT6A, EIF3H, KRTCAP3, BRCA1, EIF2D, RBM10, ANKIB1, PRELID3B, LUC7L, UBQLN1, PLD2, UBE2M, WDR74, SLC33A2, NAP1L4, ZFYVE26, MRS2, COG6, CLUH, TMEM222, PSMG2, TMEM150A, MSL3, MANBA, RAB2B, MORF4L1, FH, FANCD2, STAG2, GIGYF1, MED12, DNM2, GGA2, SETD2, FAM3D, PPP1R13B, BICRAL, ELOC, ZFYVE21, PARP4, CAPZA1, TRIP10, RPL5, ABHD11, MOV10, CAMLG, MAP4K3, FUBP3, STRBP, ZFP91, MCM8, STAT2, JMJD1C, MAZ, JMJD8, DEF6, OSMR, LRCH4, RTCA, PITPNA, TMEM230, ALAS1, INTS6, GATA3, CAD, DOCK3, TDRD5, ATP6V1E1, SLC25A38, ZBTB7A, EEF1A1, TBC1D13, ABCB8, PSMA7, TM2D3, USP33, NUMA1, NDST1, H2AZ2, RRM1, FURIN, P4HA1, LZTR1, TRIM9, PRR14, KLHDC3, QRICH1, RUVBL2, DPP3, P2RX2, INO80E, VMA22, CUL4A, BLTP1, SRA1, PUS7, MTSS2, TNPO1, CDC37, MLLT10, CTDSP1, PIK3C2A, PHACTR4, ESYT2, PRDX4, MED21, CPAP, ANO7, MDH1, AFF1, SMAD1, DIDO1, CD46, PLA1A, BEND7, SDR39U1, ASH1L, KDM6B, TNFAIP1, SCYL2, BPNT1, COL7A1, TRPM4, NUDCD2, ARID4B, SNTA1, PABPC1L, WBP4, FAAH2, ATP10D, R3HDM4, PRMT1, KIF2C, PAM, BRD7, LARS1, KIF21A, MIER2, HELZ2, OTUD7B, LAMB1, DBF4, NAA10, DIP2B, SSH3, VPS37C, DNAJC3, NELFB, SEMA4G, GRHL1, RELCH, SATB2, GTF2IRD1, ERF, MAP3K12, RABEP1, DARS1, ATG4C, NOP16, R3HDM2, CARD11, SHC1, DYSF, ATRIP, NUP133, DESI1, EGLN2, TNIP1, CHRNA5, PLXNA1, GIGYF2, KDM3A, ACAP2, CEP192, UBE4A, COG4, ORC4, TMEM179B, DENND6A, CACNA1F, ZNF410, SLC44A1, HIBADH, SUPT5H, LSM12, RAD51C, CAPZA2, GBF1, ANXA6, PHF20, FOCAD, PHF6, TLK2, H3-3B, ARID3A, MAP2K7, ARHGEF16, UBE2T, LARP7, VCP, ZNF761, BTG3, CUL3, STRAP, RAI1, TRIP12, TNPO3, TDRD7, FXR2, SSU72, FASTKD4, OTUB2, CCAR1, SHROOM2, IWS1, CHMP5, MIER3, DNAJC10, NIPBL, PIDD1, KLF6, SHISA4, PARP8, CDKN2A, EML3, PHKG2, GOLGA7, PDCD11, GALNT1, SAMHD1, NUP98, UBTF, STX7, SPRED2, IFT88, UBR4, STX6, PTK2, TRAFD1, GALNT7, BRD3, FGD4, FADS3, PRCP, TIMMDC1, HSPH1, ZNF18, AXIN1, LANCL2, CCDC6, MYL5, MRTFA, GOLGA5, SLC30A6, ERBB2, ELAC2, SLC39A1, RPL23A, GATA2, NFKBIA, USP9X, MVB12A, AGO4, SHB, ACTN4, NSMAF, CDH1, PDIA3, ACE, RBP5, PROS1, NEO1, CLPTM1, EIF1, ZFC3H1, PRRC2C, HDAC2, AKAP1, HSPG2, SHC4, FLCN, BTAF1, MORC3, VPS51, RAB6B, SCAMP3, REXO1, PLPBP, TNFAIP3, TSC2, ATAD2, SESTD1, CS, CHD4, KLHL1, NAIF1, PPFIBP1, FIP1L1, PNPLA2, TACO1, UEVLD, PAXBP1, PTPRK, MAOB, TNFRSF19, WFS1, PDE3B, NUP155, RPUSD1, CHD7, ALKBH2, EHBP1L1, KLRC3, EHBP1, PAX5, SNRNP200, FOXM1, TBL1XR1, CSE1L, RO60, SPPL3, IFT74, IRAK1, MTUS1, TMEM101, UBE3A, PER2, DYNC2I2, CCDC9, LRCH3, MFSD12, ERCC2, MYCBP2, LAMC1, SPRING1, FBN2, NUCB1, TTC17, PIAS4, USP25, PTMS, MACF1, RRM2B, SGTA, AP3B1, SEMA3F, YWHAH, SOAT1, DSP, TMEM107, PLEKHO1, SNX11, GTPBP10, DYNC2I1, IPO8, KDM6A, ZDHHC6, DNMT1, COA8, BCOR, NADK, CTSH, TCF25, WTAP, KMT2E, SPAG5, AGL, PPP3CB, ENPP5, TXNDC12, COPS7B, TNFRSF10B, GTF2B, ALG13, CTTN, NDUFB7, GMPS, SYMPK, GAS7, COX7B, TUT4, SMG9, ZNF205, EZH1, PLRG1, RAB4B, STAT3, SNX14, SEC23A, AGA, CTSD, EPS8, VIRMA, PTPRZ1, RPA1, CD109, SUSD6, TFAM, ATP6V0A4, TTF2, MRPS11, CHORDC1, CNKSR3, MAN2A2, NAP1L1, SYNGR1, THADA, RPL13A, HNRNPA3, BLTP2, RAB24, ACP2, CASK, PLD3, MAP3K6, LSM14A, ATP13A1, ATAD3A, GDI1, GINS1, SULF2, HID1, DDX23, LRP1, NOTCH3, COPS7A, ASL, GTF2I, POLE, SGCB, FAM234A, EFCAB14, MED13L, ABCC3, NCOR2, TNKS, TSPAN1, XPR1, RIC8A, FRMD5, THAP12, KRT76, ATP5MC2, SUPT6H, NSUN6, INTS10, NLE1, INPPL1, FSAF1, MTA2, YIPF1, DDX3X, HDGFL2, HOOK2, DMTN, TBC1D10A, STIM1, ACAD10, PXMP2, PPM1G, CISD2, RBM27, PLEC, CASP4, SUSD4, SH2D2A, COQ8A, PROM1, VPS9D1, GIN1, STK38L, ETNK1, CNPY2, ZSWIM4, PPP2R5A, DDA1, FBXO44, APOBEC3F, ATP6V0A1, ROCK2, CAMK1D, RRP12, NDUFB5, ARFGEF1, EIF3B, BLVRA, SPINT2, VPS13D, SCPEP1, ITGB1, PAIP2, NEURL4, FBXL19, ASCC3, AMY2B, COL5A3, SMAD4, YY1AP1, PHGDH, DDX31, EIF2AK1, PPIG, FKBP4, HPS5, UBE3D, TMC6, CDS2, DRG2, KMT2D, AFG3L2, TRIO, ATIC, UTY, PRKCD, SPTAN1, PARP9, NNT, EPHB4, RFNG, ZBTB40, PCGF2, STAU1, MORC1, PIKFYVE, DLG1, CDC42SE1, NAA16, PTCH1, NPC1, DNAJB12, USP11, RC3H1, FHOD1, DOLPP1, RPTOR, CYP39A1, AAAS, UBE2A, TRRAP, RNF43, RAB12, RCCD1, EXOC5, CDK13, SVEP1, PITPNM3, CERCAM, RBM5, ZNF511, SLC39A9, RPS6KA3, CRELD2, TJP2, IL11RA, IVNS1ABP, CNOT10, PITRM1, NAGPA, MACROD2, ABLIM2, NDOR1, TMEM176A, GFAP, NFYB, RARS1, ASTN2, LMO4, MYO18A, MGAT4B, QTGAL, LMNA, COPB2, UCKL1, KIAA1217, SLC44A5, PTPN13, FBXW2, UQCC3, SCAF4, CCDC112, WDR45B, VPS8, RB1, ZNF711, DYNC1H1, TRERF1, TOMM22, UBL7, SUPT20H, MBD6, UBE3B, CAPN1, SMARCA2, MCM7, KLK11, REPS1, TRIM28, CEACAM1, PPFIA1, SNRPF, IFI44L, ITGB4, HDAC6, USP34, FGFR2, ZFAND4, SLC47A2, NFKBIZ, SIL1, SCYL1, KANK1, TMEM171, VTI1B, RPL28, ATG16L1, SRSF6, KAT8, PLXNB2, EWSR1, RNF31, HS2ST1, THUMPD2, RALGAPA1, SUPT7L, IFI16, PARN, DROSHA, SEC31A, PDS5A, FAT1, SMARCAD1, NACC2, CMYA5, PTPN18, ARSD, PER3, ARRDC3, BBX, TBL2, POLR1B, MKKS, LTAP1, FTSJ3, ANXA1, ID3, NUCLEOLIN, IPO5, BPTF, CZIB, CD74, BAIAP3, BAK1, NANS, LETM1, ACCS, AZIN1, HACE1, UHMK1, AKT1S1, FXYD6, STK11, CASZ1, HMG20B, DDX46, SPAG7, TOLLIP, CABLES1, BRD4, SSR4, AHCY, ACIN1, SYNCRIP, PSME4, IARS2, HIP1, GPS2, C2CD5, SEZ6L2, ECHS1, NOL12, ADGRA3, LEF1, KYNU, PHACTR2, MELTF, CTDP1, SMCHD1, KDM2B, NEIL2, SEPHS1, TENM2, CTBP1, RNF6, WWC3, CIAPIN1, RPF2, OPA1, SAFB2, ALDH16A1, BICDL1, FASTKD2, IFNGR1, ZDHHC16, ABCC10, PTTG1IP, SGK1, ATPAF1, LRIG3, GPR137, NLGN2, TASOR, SMYD5, UBA7, NPHP4
Column: NIHMS958979-supplement-4.xlsx-translation_splice_creating_mut-Gene
Caption: total of 2,993 protein sequences were translated for transcripts containing mutation-induced alternative splice forms (**Table S3**)

Paper: PMC6055527 (part 2 of 2)
